Paper: PMC4253626
Source: Rummagene, which extracts columns of genes from supplementary tables. Genes are given as human symbols even where the study used another organism, and not in the table's order.

Column: 12864_2014_6699_MOESM3_ESM.xlsx-Hippocampus-GeneSymbol
Caption: days, n = 4; 100 days, n = 4; 120 days, n = 4; 1**3**  Additional file 3: Table S1: Modules attributes for each brain region. Modules were determined by weighted gene-coexpression analysis on each brain region of the ovine fetal brain. Gene significance (GS) with the temporal pattern (Gestational Age) and module membership (MM) on each module (and respective p-value) was determined for each differentially expressed gene. (XLSX 4 MB)
Genes (885): ABCB10, ABHD17C, ABHD5, ABLIM1, ABRAXAS1, ACAN, ACSBG1, ACTC1, ACTN2, ACTN3, ACTN4, ADAM19, ADCY2, ADGRA3, ADGRF5, ADGRG1, ADGRL2, ADNP, AFAP1, AFAP1L2, AFDN, AFF1, AGPAT2, AGT, AHSG, AK1, ALDH18A1, ANGPTL2, ANKH, ANKRD17, ANTXR2, ANXA2, ANXA7, AP1S1, APC2, APCDD1, APOC2, APOD, AQP1, AQP8, AREG, ARF1, ARF3, ARG2, ARHGEF2, ARL6IP6, ARRDC2, ARRDC3, ARSG, ASAP3, ASF1B, ASL, ASXL1, ATF4, ATG101, ATG2B, ATP10B, ATP1A1, ATP1B1, ATP5PB, ATP5PD, ATP6V0A2, ATP6V0C, ATP6V1B2, AURKB, AUTS2, AVPI1, AZIN1, B4GALT2, B4GALT4, B4GALT5, BATF3, BBLN, BBX, BCAS1, BCAS2, BCL11A, BCLAF3, BEGAIN, BHLHE40, BIN1, BIRC3, BIRC5, BLVRA, BNIP2, BRD3, BUB1, C1QTNF3, C1QTNF5, C1QTNF6, C4A, C6orf89, CA2, CA3, CA4, CAMK2A, CAMP, CAPN7, CARD19, CASP3, CASP9, CBFB, CBL, CBLN2, CBX3, CBY1, CCDC152, CCL14, CCL4, CCN4, CCNA2, CCNB1, CCNB3, CCNG2, CCNI, CCZ1, CD14, CD24, CD3E, CD74, CD8B, CD93, CD99, CDADC1, CDC42, CDCA3, CDCA7, CDH4, CDIP1, CDK19, CDK2AP1, CDKN1A, CEACAM8, CEBPB, CENPH, CERS5, CES1, CHAC1, CHAD, CHGA, CHI3L1, CHL1, CHMP4A, CHMP5, CIBAR1, CISD3, CISH, CIST1, CKAP4, CKMT1A, CKS2, CLCN3, CLCN7, CLDN11, CLDND1, CLEC1B, CLIC4, CLIP3, CLTB, CMTM5, CNOT1, CNOT10, CNOT2, CNP, COL2A1, COL3A1, COL4A1, COL7A1, COLEC12, COMMD6, COPB2, COPG1, CORO1B, COX6B1, COX7A1, CP, CPD, CPSF3, CRELD1, CRIP2, CRYAB, CSDE1, CSKMT, CSNK1E, CSRNP2, CTDSPL2, CTSC, CTSH, CTSZ, CTTNBP2NL, CUL7, CXCL16, CYB561, CYB561D1, CYB561D2, CYB5A, CYFIP2, CYP1A1, CYP1A2, DAB2, DACT1, DBN1, DBNDD2, DBP, DCP1A, DCTN5, DCUN1D1, DDRGK1, DDX19B, DDX39B, DDX3X, DENND4B, DEPP1, DHRS13, DLGAP5, DNAJB2, DNAJC10, DOCK10, DOCK4, DOCK9, DPY30, DTNA, DTNBP1, DUSP3, DUSP5, DUSP9, DYNC1I2, DYNC2I2, ECH1, EDF1, EEF1A1, EFNB1, EGFL7, EGLN3, EGR1, EGR3, EHMT1, EIF1AX, EIF2D, EIF2S1, EIF3H, EIF4B, EIF4G1, EIF4G3, EIF5B, ELF5, ELL2, ELMO1, ELOVL1, ELOVL5, EML4, ENOX2, ENPP2, ENPP5, EPB41L2, EPB41L4A, EPHX1, ERBB3, ERH, ERRFI1, ESPL1, ETFB, ETS2, EZH2, F2RL1, F3, FABP6, FABP7, FAM107A, FAM135A, FAM13A, FAM234A, FAM3B, FAM3C, FAM43A, FANK1, FAR2, FAT4, FBLIM1, FBLN1, FBLN5, FBXO32, FBXO9, FBXW7, FCER2, FGD4, FGF1, FGF2, FGFR2, FHL1, FKBP1A, FKBP2, FNBP1, FNDC5, FOXC1, FTL, FXYD6, FZD1, GABARAPL1, GALK1, GAPDH, GBP2, GCAT, GEM, GFAP, GGA3, GGTA1, GJA1, GJA4, GJB1, GJB2, GLTP, GLUL, GMNN, GNAS, GNE, GNLY, GORAB, GPD1, GPRC5B, GPX3, GRAMD1A, GRB2, GRIA3, GSTM1, GTF3C4, GZMB, GZMH, H2AJ, H3-3A, HBA1, HBB, HBM, HDAC6, HDGF, HIGD2A, HINT2, HLA-B, HLA-DMA, HLA-DRB1, HMGB1, HMMR, HNRNPA0, HNRNPA1, HNRNPAB, HNRNPH2, HNRNPM, HNRNPR, HNRNPU, HP, HR, HSD11B1, HSD17B4, HSD17B6, HSPB8, HTATIP2, HTRA1, HYAL1, IBTK, IFI35, IFNAR2, IFNGR2, IFT46, IGF1R, IGF2BP3, IGFBP3, IGFBP4, IGL, IGSF1, IL12A, IL34, IL4R, ILRUN, IMPDH2, INF2, INPP5D, INTS13, IQGAP2, IRAG2, IRGQ, ISG15, ITGA8, ITGBL1, ITIH2, JADE1, JAM3, JOSD1, JPT1, JUNB, KARS1, KAT2B, KCNAB2, KCTD15, KCTD3, KDM2B, KDM5B, KIDINS220, KIF26A, KLF10, KLF13, KLF9, KLHL9, KNL1, KPNA2, KPNA4, KRT25, KRT28, KXD1, LAP3, LATS1, LCAT, LGALS1, LIMA1, LIMCH1, LIN7C, LMNB1, LMNB2, LMO7, LNX2, LPAR1, LPCAT4, LPL, LPP, LRRC1, LSM2, LSP1, LSS, LTBP4, LXN, LY6E, MAD2L2, MAF, MAFB, MAGED4B, MAGOH, MAN1A1, MAN1C1, MAP4K2, MAP7D1, MARK2, MBD2, MBNL2, MBOAT2, MBP, MCAM, MCM5, MCRIP2, MCTP1, MCUB, MDM2, MED1, MED28, MED30, MEF2D, METAP2, MFAP2, MGST1, MLLT11, MLYCD, MMP11, MND1, MORC3, MPST, MPV17L2, MPZL1, MPZL3, MRPL42, MSH6, MSL1, MT-CO3, MT-ND1, MT2A, MT3, MTMR6, MTSS1, MTUS1, MX2, MYC, MYL1, MYO6, MYO9B, MZB1, NAAA, NACA, NAMPT, NAPA, NBN, NCAPG, NCOA5, NDC80, NDNF, NDRG1, NDRG2, NDST2, NDUFS1, NEK2, NEUROD1, NFATC1, NFE2L1, NFE2L3, NFIB, NHERF1, NHSL1, NKX6-1, NMT1, NNAT, NOL3, NOL4L, NOP2, NOSTRIN, NPC1, NPM1, NPPC, NPVF, NPY, NR2F6, NR4A2, NRAS, NRGN, NSMCE1, NSMCE2, NTN4, NUDCD3, NUDT16, NUF2, NUP210L, OGDH, OGG1, OTULINL, PABPC1, PACSIN3, PAFAH1B3, PAICS, PALD1, PALLD, PALM2AKAP2, PALMD, PAM, PANK2, PCLAF, PCP4L1, PCSK1, PDLIM3, PDLIM4, PDXK, PEDS1, PEG10, PFDN2, PGA3, PGBD1, PHF14, PHLDB2, PJA1, PKP4, PLA2G2A, PLAAT3, PLEC, PLEKHG3, PLIN2, PLP1, PLPP2, PLXNC1, PNMA1, PNPLA2, PNRC2, POLR2I, POLR3D, POSTN, POTEM, PPIP5K1, PPIP5K2, PPM1M, PPP1R16B, PPP1R3C, PPP1R9B, PPP2R1B, PPP2R5A, PPP3CC, PPP3R2, PPP4R3A, PPT2, PRDX6, PRKACA, PRODH, PRPS1, PRRX1, PRSS35, PSMB10, PSMD13, PSMG4, PTGDS, PTGFR, PTGFRN, PTGS1, PTGS2, PTPN12, PTPRCAP, PYGB, PYGM, QSOX2, RAB11FIP5, RAB40C, RAB7B, RABL6, RACGAP1, RACK1, RALBP1, RAMP1, RANBP2, RAP1B, RARRES2, RASSF2, RBBP7, RBFOX2, RBM38, RBMS1, RBP1, RCAN1, RCE1, REEP3, RELL1, REV3L, RFC3, RFC4, RFLNA, RFTN1, RGS14, RGS3, RHBDF2, RHBDL1, RHOG, RIDA, RILPL2, RIOK3, RIT1, RMND5A, RMP64, RNASEH2B, RNASEK, RNASET2, RNF220, RPAIN, RPL10, RPL17, RPL29, RPL30, RPLP0, RPS12, RPS19BP1, RPS24, RPS27, RPS4X, RPS5, RPS6KA5, RPS8, RRAS, RRM2, RRN3, RSPRY1, RSU1, RTP4, RUNX1T1, S100B, S100P, S1PR3, SBF2, SBSN, SCAND1, SCMH1, SCYL2, SDC4, SDF2L1, SEC16A, SEC24D, SEL1L3, SELENON, SEMA3G, SEMA5B, SEPTIN1, SEPTIN5, SEPTIN8, SERF1A, SERHL2, SERP1, SERTAD1, SET, SETD4, SETDB1, SETMAR, SFR1, SFRP1, SGK3, SH3BGRL, SH3GLB2, SHKBP1, SHMT1, SIK3, SIRPA, SIRPB1, SIRT1, SIRT2, SKA1, SLAIN2, SLC10A1, SLC10A3, SLC12A4, SLC16A3, SLC1A2, SLC1A4, SLC26A11, SLC2A5, SLC2A8, SLC37A1, SLC39A6, SLF1, SMAD1, SMARCA1, SMC4, SMDT1, SNN, SNRK, SNRNP35, SNRPA, SNRPG, SNX25, SOCS2, SOD1, SORBS2, SORT1, SOWAHA, SOX4, SPARCL1, SPEG, SPHK1, SPOUT1, SPRYD3, SPSB3, SRSF1, SRSF10, SRSF2, SRSF3, SSNA1, ST13, ST6GAL2, STIM1, STK39, STMN1, STRBP, STRN, STX18, STX3, SUMO2, SUN2, SUPT6H, SYNE1, SYNGR2, SYS1, TAB3, TACC1, TAF7, TAGLN3, TANC2, TARDBP, TBC1D1, TBC1D31, TBC1D7, TCAIM, TCEAL1, TCERG1, TCF19, TCF7L2, TCIRG1, TCP1, TDP1, TEP1, TERT, TEX30, TF, TFAP2C, TGIF1, TGIF2, THAP12, THBS4, THEM4, THUMPD1, TIA1, TIMM9, TIMP3, TIPIN, TJP2, TLE3, TM7SF3, TM9SF2, TMC6, TMEM127, TMEM134, TMEM243, TMEM51, TMEM87A, TMOD1, TMSB10, TMT1A, TMTC4, TNC, TNFAIP6, TNK2, TNNT1, TNPO1, TOLLIP, TOMM70, TOP2B, TP53BP2, TP53INP2, TPBG, TPST2, TRA2A, TRAF3, TRIB2, TRIM27, TSC22D3, TSEN34, TTC27, TTC9C, TTK, TTYH2, TUBA1B, TUBA4A, TUBB2A, TXLNA, TXNIP, TYMS, TYRO3, UBA2, UBA6, UBE2C, UBE2F, UBE2S, UBR5, UHMK1, URM1, UROC1, UROD, USP10, USP25, USP47, USPL1, UTP4, VMA22, VPS28, VPS36, WDR38, WDR47, WDR6, WDR7, WEE1, WIF1, WNK1, WNT2B, WT1, XAF1, XRCC5, XRN2, YAE1, YBX1, YPEL2, YWHAE, ZBTB10, ZBTB14, ZBTB47, ZC3H13, ZCCHC10, ZFAND2B, ZFP1, ZNF148, ZNF254, ZNF292, ZNF335, ZNF347, ZNF436, ZNF532, ZNF605, ZNF711, ZNF875, ZNRF1, ZWINT

Column: 12864_2014_6699_MOESM3_ESM.xlsx-Hypothalamus-GeneSymbol
Genes (1856): AASDHPPT, ABCA3, ABCB1, ABCF1, ABHD17C, ABHD4, ABI1, ABLIM1, ABTB2, ACAA2, ACAD9, ACAT1, ACBD4, ACER3, ACIN1, ACSBG1, ACSF2, ACSL3, ACSM1, ACTA2, ACTR2, ACVR2A, ACVR2B, ACVRL1, ACY1, ACYP1, ADA, ADAM19, ADAMTS17, ADAMTS20, ADAMTSL4, ADCK5, ADCY4, ADCYAP1, ADGRF5, ADGRG1, ADGRL2, ADH5, ADM, ADNP, ADORA3, ADPRS, AFAP1, AFDN, AFF1, AGA, AGFG1, AGPAT3, AGPS, AGT, AGTR1, AHCYL1, AHSG, AIF1, AIFM2, AIG1, AKAP1, AKAP7, AKAP9, AKIRIN2, AKR1A1, ALCAM, ALDH18A1, ALDH1A3, ALDH5A1, ALDH6A1, ALDOA, ALKBH6, AMOT, ANAPC13, ANG, ANGPTL2, ANK2, ANKH, ANKRD12, ANKRD13C, ANKRD17, ANKRD40, ANKS4B, ANO8, ANXA6, ANXA7, AOPEP, AP1S1, AP2A2, AP4M1, APAF1, API5, APOA1, APOC2, APOC4, APOD, APOE, APP, APPBP2, AQP4, AREG, AREL1, ARF1, ARFGAP2, ARFRP1, ARG2, ARGLU1, ARHGAP12, ARHGAP45, ARHGEF2, ARID3A, ARIH1, ARL1, ARL4A, ARL4C, ARL5A, ARL8A, ARMC8, ARNT2, ARPC3, ARPC5L, ARRDC2, ARRDC3, ARSA, ARSB, ARSG, ASAP2, ASAP3, ASCC3, ASF1B, ASNS, ASXL1, ATAD1, ATF4, ATG12, ATG16L1, ATG4C, ATP10B, ATP1B1, ATP2B1, ATP2B2, ATP2B4, ATP5MC1, ATP6V1E1, ATRX, ATXN1L, ATXN7L3, AURKB, AUTS2, AXL, AZIN1, B2M, B3GALNT1, B4GALT2, B4GALT3, B4GALT4, B4GALT5, BABAM1, BAD, BAHD1, BAIAP2L1, BATF3, BAX, BAZ1A, BAZ2A, BBLN, BCAS1, BCAT2, BCL11A, BCL11B, BCL2, BCL2A1, BCLAF3, BCR, BEX2, BEX3, BHLHE40, BICRA, BICRAL, BIN1, BIN2, BIRC2, BIRC5, BLCAP, BLOC1S1, BLOC1S4, BLOC1S6, BLVRA, BNIP3L, BPTF, BRCA1, BRD1, BRD2, BRD3, BRD4, BROX, BRPF3, BRWD1, BSCL2, BST1, BTAF1, BTBD10, BTBD2, BTBD7, BTF3, BUB1, BUB3, C10orf88, C11orf58, C12orf75, C19orf33, C1QB, C1QC, C1QTNF1, C1QTNF3, C1QTNF5, C1QTNF6, C1QTNF7, C1S, C1orf21, C2CD3, C3, C3orf52, C4A, C6orf120, C7, C9orf72, CA13, CA2, CA3, CA4, CACHD1, CADM1, CALM1, CALML4, CAMTA1, CAPN6, CAPN7, CAPNS1, CAPRIN1, CARD19, CARD6, CARHSP1, CARM1, CASD1, CASP3, CASP6, CASP8, CASP9, CASTOR1, CAV1, CAVIN2, CBL, CBLN2, CBY1, CC2D1B, CCAR2, CCDC12, CCDC152, CCDC190, CCDC25, CCDC30, CCDC47, CCDC6, CCDC90B, CCL25, CCL4, CCL4L1, CCN1, CCNA2, CCNB1, CCNB3, CCND2, CCNG1, CCNI, CCNT2, CCT7, CD14, CD163L1, CD24, CD47, CD5, CD58, CD74, CD81, CD8B, CD9, CD93, CD99, CDADC1, CDAN1, CDC20, CDC42, CDC42EP5, CDC42SE1, CDCA3, CDCA7, CDH13, CDH15, CDH4, CDIP1, CDK1, CDK18, CDK19, CDK2, CDK2AP2, CDK8, CDKN1A, CDKN2AIP, CDKN2D, CDV3, CEACAM8, CELF1, CELF2, CENATAC, CENPH, CENPU, CEP295, CERS2, CERS5, CES1, CFB, CFDP1, CFI, CH25H, CHAF1A, CHCHD3, CHD2, CHD4, CHD7, CHIC2, CHL1, CHMP4A, CHMP4B, CHRDL1, CHSY1, CIMIP4, CISD3, CISH, CIST1, CIZ1, CKAP4, CKB, CKMT1A, CKS2, CLDN11, CLDN3, CLEC1A, CLEC1B, CLIC4, CLINT1, CLPTM1L, CLTB, CMBL, CMC2, CMIP, CMTM5, CMTM7, CMTR1, CNBP, CNKSR3, CNOT4, CNOT6L, CNP, COBLL1, COL1A1, COL1A2, COL2A1, COL3A1, COL4A1, COL4A3, COL4A6, COL5A2, COL6A3, COLEC12, COLGALT1, COMMD10, COPA, COPB2, COX10, COX7A1, COX7A2, COXFA4L3, CP, CPB2, CPD, CPLANE1, CPNE2, CPQ, CPT1A, CPT1B, CRABP1, CREB1, CRIP2, CRIPT, CRLF3, CRTC1, CRYAB, CSF1, CSF1R, CSNK1E, CSNK2A2, CSRNP2, CSRP1, CTCF, CTDSPL2, CTSH, CTSK, CTSS, CTTNBP2NL, CWC15, CXADR, CXCL14, CXCL16, CXCR4, CXCR6, CYB561D1, CYB5R3, CYBA, CYP1A1, CYP1A2, DAPP1, DBI, DBNDD2, DBP, DCAF12, DCAF15, DCAF5, DCK, DCP1A, DCTN2, DCTPP1, DDRGK1, DDX39A, DDX6, DEPP1, DERL1, DESI1, DESI2, DHCR7, DHRS3, DHRS7, DIAPH3, DICER1, DIMT1, DIS3L, DKC1, DLGAP4, DLGAP5, DNAJB1, DNAJB12, DNAJB6, DNAJC24, DNAJC28, DNMT1, DNMT3A, DOCK9, DOP1A, DOP1B, DR1, DRD3, DRG2, DTD1, DTNA, DTNBP1, DUSP3, DUSP7, DUSP9, DVL1, DYNC1I2, DYNC2I2, DYNC2LI1, DYNLT1, DYNLT2B, DYRK1A, DYSF, E2F5, EBF4, ECH1, ECI2, EDN1, EDNRB, EDRF1, EEA1, EEF1A1, EEF1G, EFEMP1, EFHD1, EFNB1, EGFL7, EGLN3, EGR3, EHBP1L1, EHMT1, EHMT2, EIF1, EIF2D, EIF2S2, EIF3B, EIF3G, EIF3H, EIF3J, EIF4E, EIF4G1, ELAVL2, ELF2, ELL2, ELMO1, ELOVL1, ELOVL4, ELOVL5, ELOVL6, EMC2, EMC7, EMG1, EML3, EML4, ENDOU, ENO4, ENOX2, ENPP2, ENPP5, EPAS1, EPB41L2, EPHX1, EPRS1, EPS8L3, ERBB3, ERCC1, ERG, ERH, ERMP1, ERO1A, ERP44, ERRFI1, ESPL1, ESR1, ESRRA, ETFB, ETFDH, EVI2B, EVL, EXOC7, EZH2, EZR, F3, F5, FABP3, FABP7, FAM107A, FAM114A1, FAM120A, FAM13A, FAM149A, FAM234A, FAM241B, FAM3B, FAM3C, FAM8A1, FANK1, FAR2, FARP1, FAT4, FBLIM1, FBP1, FBXO15, FBXO21, FBXO32, FBXO33, FBXO7, FBXW4, FCER1G, FCER2, FEM1B, FERMT2, FGD4, FGF1, FGF18, FGFR2, FGL2, FHL1, FHL3, FIBIN, FIS1, FKBP1A, FKBP2, FKBP5, FKBP7, FLT3LG, FMO1, FNBP1, FNBP1L, FNDC5, FNIP1, FNIP2, FOLR2, FOS, FOXC1, FOXO1, FOXP1, FRMD4A, FRMD6, FRY, FTL, FUBP1, FUNDC1, FUNDC2, FXR2, FXYD6, FYCO1, FZD1, FZD5, FZD7, GAA, GAB1, GABARAP, GABPA, GADD45A, GALK1, GALNT1, GALNT11, GAPDH, GATM, GBP2, GCAT, GCLM, GDE1, GDF9, GEMIN7, GFAP, GFM1, GFRA2, GHITM, GHRHR, GJA4, GJB1, GJB2, GLI4, GLO1, GLTP, GLUD1, GLUL, GMNN, GNA11, GNA14, GNAI3, GNAQ, GNB1, GNB2, GNB4, GNLY, GNS, GOLGA7, GOLM1, GOLT1B, GORAB, GOT1, GPAT4, GPATCH4, GPD1, GPKOW, GPM6B, GPN3, GPR108, GPRC5B, GPX2, GRAMD1A, GRHPR, GRIA1, GRIA4, GRIN1, GRM3, GRM4, GRP, GSTM1, GSTM3, GSTP1, GTF2I, GUCY2C, GUK1, GZMB, GZMH, H2AJ, H2BC14, H2BC3, HACD1, HADH, HAPLN1, HBB, HBM, HBP1, HCCS, HCLS1, HCRTR1, HDAC6, HDGF, HEG1, HEPHL1, HERPUD1, HEXIM1, HFE, HGS, HIF1AN, HIGD2A, HINFP, HINT2, HIRIP3, HLA-B, HLA-DMA, HLA-DRB1, HLTF, HMCES, HMGB1, HMGB2, HMGCR, HMGN1, HMGN2, HMMR, HNRNPA0, HNRNPA1, HNRNPA3, HNRNPAB, HNRNPDL, HNRNPH2, HNRNPK, HNRNPUL1, HOMER1, HOPX, HP, HPCAL1, HPF1, HPGD, HPRT1, HR, HSD11B1, HSD17B10, HSD17B4, HSD17B6, HSD3B7, HSF1, HSPA1A, HSPA4, HSPB8, HTATIP2, HTRA1, HVCN1, HYAL1, HYAL2, HYLS1, IBTK, ICA1, ICAM2, ICAM3, IDH3A, IER3, IFI16, IFI35, IFIH1, IFNAR1, IFNGR1, IFRD2, IFT46, IFT54, IFT80, IGF1R, IGF2BP3, IGF2R, IGFBP3, IGFBP4, IGFBP5, IGFBP6, IGL, IGSF1, IKBKB, IL10, IL11RA, IL13RA1, IL17D, IL18, IL1B, IL27RA, IL34, IL4I1, IL6ST, ILF2, ILF3, IMPDH2, INCA1, INF2, ING4, INPP4B, INPP5D, INSR, INTS10, INTS9, IPO13, IQCB1, IQGAP2, IRF2BP2, IRF3, IRF6, IRGQ, ISCA1, ISG15, ISL1, ISYNA1, ITGA2, ITGB2, ITIH2, ITPR1, IVNS1ABP, JADE1, JAG1, JAM3, JOSD1, JPT1, JUN, JUNB, JUND, KANK1, KANSL3, KAT2B, KATNB1, KCNAB2, KCNE3, KCNH2, KCNQ1, KCTD1, KCTD3, KCTD9, KDELR2, KDM1A, KDM2B, KDM5B, KHNYN, KIAA0232, KIAA1191, KIDINS220, KIF26A, KIF2C, KLF13, KLF9, KLHDC10, KLHL22, KLHL9, KMT2A, KNL1, KNSTRN, KPNA2, KPNA4, KRT14, KRT86, L3MBTL1, LAMP2, LAP3, LAT2, LATS1, LCAT, LCP2, LGALS1, LGALS3BP, LGALSL, LGMN, LIAS, LIG1, LIMA1, LIMCH1, LIN7C, LIX1L, LMBR1, LMCD1, LMNA, LMNB1, LMNB2, LMO4, LNX2, LONP2, LPAR1, LPCAT1, LPL, LRRC1, LRRC15, LRRC41, LRRC59, LRRN4CL, LSM1, LSM2, LSP1, LSS, LTN1, LUC7L, LXN, LY6E, LYAR, LYPLA1, LYST, MACF1, MAD2L2, MAFG, MAGEA2B, MAGOH, MAN1A1, MAOB, MAP1B, MAP2, MAP2K2, MAP2K6, MAP3K2, MAP3K20, MAP4, MAPK14, MAPK6, MAPKBP1, MARCHF3, MARCHF5, MARCHF6, MARCKS, MARCO, MARF1, MARK1, MAZ, MBD2, MBNL2, MBP, MCAM, MCM2, MCRIP1, MCRIP2, MCTP1, MDFIC, MDM4, MEAF6, MED1, MED13L, MED19, MED28, MEF2C, MEST, METTL6, MEX3C, MFAP1, MFAP2, MFAP5, MGAT4B, MGRN1, MICOS10, MICU1, MICU2, MID1IP1, MIF4GD, MILR1, MINDY3, MITF, MKLN1, MLLT1, MLLT11, MLST8, MLX, MMP11, MMP19, MMP2, MMS19, MND1, MOB3A, MOB4, MOCS1, MORN4, MOSPD3, MOXD1, MPEG1, MPV17L2, MPZL1, MRC1, MRFAP1, MRPL34, MRPL37, MRPL53, MRPS26, MRPS6, MRTFB, MSH2, MSH6, MSL1, MSRB3, MSX2, MT-CO3, MT-ND1, MT1A, MT2A, MT3, MTARC2, MTG2, MTIF3, MTMR1, MTMR10, MTOR, MUSTN1, MVP, MX2, MXRA7, MXRA8, MYBL2, MYC, MYDGF, MYL2, MYL6, MYLIP, MYO9B, MYSM1, NAA25, NAA30, NAB1, NALCN, NAMPT, NAXE, NCAPD2, NCAPG, NCBP3, NCOA2, NCOA5, NCOA6, NDC80, NDRG1, NDRG2, NDUFAB1, NDUFAF8, NDUFS1, NDUFV2, NECTIN1, NECTIN2, NEDD9, NEK2, NELFB, NELL2, NES, NEUROD1, NFAT5, NFATC1, NFE2L1, NFE2L3, NFIB, NFIL3, NFKB1, NFKBIA, NGLY1, NHERF1, NHP2, NHSL1, NIPBL, NKIRAS2, NKTR, NKX6-1, NLRP1, NME1, NMT1, NNAT, NOL3, NOL4L, NOP16, NOP2, NOP56, NOSTRIN, NPC1, NPPC, NPTN, NPVF, NR4A1, NR4A2, NRAS, NRP1, NSD3, NSF, NSFL1C, NSMCE2, NT5DC2, NTHL1, NTN4, NUB1, NUBP2, NUDT16, NUF2, NUP153, NUP160, NUP210L, NUP93, NUS1, NUTF2, OAS1, ODC1, OGG1, OPRK1, ORMDL2, OSBPL8, OSTF1, OTUD7B, OXR1, OXSR1, OXT, OXTR, PA2G4, PABPC1, PABPC4, PACS1, PACSIN3, PAFAH1B2, PAFAH1B3, PAICS, PAK1IP1, PALD1, PALM, PALM2AKAP2, PALMD, PAPOLG, PARD3B, PARD6B, PARN, PARP14, PARP9, PATZ1, PAX6, PBX1, PCBP4, PCGF2, PCGF5, PCLAF, PCNA, PCSK2, PCTP, PDCD6, PDCD7, PDE6B, PDK4, PDLIM3, PDS5A, PDXK, PEAK1, PEBP1, PECR, PEF1, PEG10, PEX10, PFDN2, PFDN4, PFKP, PGAM5, PGF, PGLS, PGM1, PHF2, PHGDH, PHLDB2, PHYKPL, PIAS3, PICK1, PIGV, PIGX, PIK3IP1, PINX1, PIP4K2A, PIP4K2C, PJA1, PKIB, PKP4, PLA2G5, PLAAT3, PLAT, PLAU, PLEK, PLEKHG3, PLIN2, PLIN3, PLP1, PLPP2, PLPP5, PLS3, PLSCR4, PLXNA1, PLXNB2, PLXNC1, PMCH, PMP22, PMPCB, PNKD, PNMA1, PNN, PNO1, PNPLA2, PNRC1, POLR1D, POLR3D, POMC, POMT1, PON2, PPARGC1A, PPHLN1, PPIC, PPIF, PPIP5K1, PPIP5K2, PPL, PPM1M, PPP1R12A, PPP1R16B, PPP1R18, PPP1R1A, PPP1R3C, PPP2R1B, PPP2R5A, PPP2R5C, PPP2R5E, PPP3CA, PPP3CC, PPP3R2, PPP4R3A, PPP4R3B, PRC1, PRDM1, PRDM4, PRDX2, PRDX3, PRDX6, PREP, PRKAB1, PRKACA, PRKRA, PRMT1, PRODH, PRPF39, PRPF40B, PRPF6, PRPF8, PRRC2B, PRRC2C, PRRX1, PRSS23, PRSS35, PSAP, PSIP1, PSMB10, PSMB8, PSMD11, PSMD9, PSME3IP1, PTBP1, PTBP3, PTCD3, PTDSS2, PTEN, PTGDS, PTGER1, PTGFR, PTGFRN, PTGR1, PTGS2, PTK7, PTN, PTOV1, PTPMT1, PTPN12, PTPN14, PTPRF, PTPRG, PTPRH, PTPRU, PTTG1, PTTG1IP, PTX3, PWP1, PYGB, PYGM, QDPR, QKI, QSOX2, R3HDM2, R3HDM4, RAB11FIP5, RAB40C, RAB7B, RAB8A, RABGAP1L, RACGAP1, RACK1, RAD21, RAD54L, RALA, RALBP1, RALY, RAMP1, RANBP1, RANBP2, RAP1B, RAPGEF6, RARA, RASAL2, RASGEF1A, RASGRP2, RASL11B, RASSF1, RBFOX2, RBM15B, RBM18, RBM25, RBM38, RBM4B, RBMX2, RBP1, RBP4, RC3H2, RCAN1, RCN1, REEP3, REEP4, RELA, RELL1, REV3L, RFC2, RFC3, RFTN1, RFXAP, RGCC, RGMB, RGN, RGS1, RGS10, RGS19, RHOB, RHOBTB2, RHOG, RHOQ, RIC8A, RICTOR, RIDA, RILPL2, RIOK3, RIT1, RMDN2, RMI2, RMP64, RNASE6, RNF114, RNF13, RNF130, RNF149, RNF19B, RNF215, RNF216, RNMT, RNPEP, ROCK1, RPAIN, RPL10, RPL15, RPL19, RPL21, RPL29, RPL30, RPL31, RPL32, RPL36AL, RPL37, RPL39, RPL4, RPL6, RPLP0, RPN1, RPS15A, RPS19, RPS24, RPS27, RPS3A, RPS5, RPS6, RRAD, RRAS, RRAS2, RRM2, RRN3, RRP15, RSPRY1, RSRC1, RTL5, RTN1, RTN3, RTP4, RUNX1T1, S100A4, S100B, S100P, SAA1, SACK1D, SAE1, SAMD4A, SAMSN1, SAR1A, SARM1, SASH1, SATB1, SATB2, SBF2, SBK1, SC5D, SCAMP1, SCAMP4, SCAND1, SCG3, SCP2, SCYL2, SDC3, SDC4, SDCCAG8, SDF2L1, SDHAF1, SDHB, SDHC, SEC13, SEH1L, SEL1L3, SELENON, SEMA3G, SEMA4A, SEMA4D, SEMA5B, SENP3, SEPTIN1, SEPTIN8, SERF1A, SERHL2, SERPINC1, SERTAD1, SET, SETD7, SETDB1, SETMAR, SF1, SF3A3, SFRP1, SFRP2, SFRP4, SFT2D1, SFXN3, SGK1, SGK3, SH3BGR, SH3GL1, SH3GLB2, SHISAL2B, SHKBP1, SHMT2, SHTN1, SIAH1, SIGMAR1, SIK3, SIRT2, SKA1, SLAIN1, SLAIN2, SLAMF8, SLC10A1, SLC10A3, SLC11A1, SLC12A2, SLC12A4, SLC15A4, SLC16A3, SLC18A1, SLC18B1, SLC1A2, SLC1A4, SLC25A26, SLC25A33, SLC25A6, SLC26A11, SLC27A2, SLC2A3, SLC2A4, SLC2A8, SLC30A5, SLC33A1, SLC35A2, SLC35F2, SLC37A1, SLC37A3, SLC38A3, SLC39A10, SLC39A11, SLC39A6, SLC39A9, SLC44A1, SLC48A1, SLC5A6, SLC7A3, SLC7A5, SLC9A3, SMAD1, SMARCA1, SMC3, SMDT1, SMG5, SMG7, SMIM14, SMIM15, SMPX, SNAP23, SNAP25, SNAPC3, SNRK, SNRNP25, SNRNP48, SNRPA, SNRPE, SNUPN, SNW1, SNX1, SNX6, SOCS2, SOD2, SOWAHA, SOX2, SOX4, SP110, SPARC, SPARCL1, SPATA7, SPATS2L, SPHK1, SPI1, SPIN1, SPINT1, SPINT2, SPOP, SPOUT1, SPPL2A, SPPL3, SPRYD3, SPTBN2, SPTSSB, SQLE, SQOR, SQSTM1, SRD5A1, SREBF1, SREBF2, SRP14, SRP68, SRPK1, SRPX, SRRM1, SRRT, SRSF2, SRSF3, SRSF7, SSBP4, SSRP1, SSTR2, ST3GAL6, ST6GAL2, ST8SIA4, STAB1, STAMBP, STAP2, STAT1, STIM1, STIM2, STK16, STK24, STK26, STK38, STK38L, STK39, STRBP, STRN, STT3A, STX12, STX16, STX7, SUDS3, SULF2, SULT1A1, SUMO2, SUN2, SUPT5H, SUSD3, SVBP, SYF2, SYN2, SYNC, SYNCRIP, SYNGR2, SYPL1, SYT1, TAB3, TADA2A, TAF11, TAF7, TAGLN2, TAGLN3, TANC2, TAOK1, TAPT1, TARDBP, TASOR, TBC1D1, TBC1D14, TBC1D15, TBC1D7, TBC1D9, TBK1, TBL1XR1, TBP, TCEAL1, TCEAL2, TCERG1, TCF19, TCF7L1, TCF7L2, TCFL5, TCIRG1, TCOF1, TCP11L2, TDP1, TELO2, TENT4B, TEP1, TERF2, TERT, TES, TEX11, TEX30, TF, TFPI2, TGFB2, TGFBR2, TGIF1, TGS1, THEM4, THOC3, TIFA, TIMM23, TIMM29, TIMM8A, TIMM8B, TIMM9, TIMP2, TIPIN, TIPRL, TJP2, TLE3, TLE4, TLN1, TLR2, TLR3, TM6SF1, TM7SF3, TM9SF2, TMBIM1, TMC6, TMCC1, TMEM119, TMEM123, TMEM132A, TMEM134, TMEM150C, TMEM165, TMEM176B, TMEM185A, TMEM205, TMEM234, TMEM243, TMEM41B, TMEM47, TMEM51, TMEM63B, TMEM70, TMEM87A, TMOD1, TMSB10, TMT1A, TMX2, TNC, TNFAIP6, TNPO1, TNPO3, TNRC6A, TNS3, TOE1, TOMM40L, TOMM70, TOP2B, TOPBP1, TOPORS, TOX, TP53BP1, TP53BP2, TP53INP2, TPD52L2, TPI1, TPR, TRA2A, TRADD, TRAF3, TRAF5, TRAF7, TRANK1, TRAPPC3, TRIB2, TRIL, TRIM13, TRIM27, TRIM39, TRIM50, TRIO, TRIP6, TRIR, TRMT11, TRNT1, TRPC4AP, TRPS1, TSC22D3, TSC22D4, TSEN34, TSHB, TSLIG1, TSPAN13, TSPAN15, TSPAN4, TSPY1, TTC1, TTC17, TTC27, TTC3, TTC39A, TTC9C, TTK, TTLL1, TTYH2, TUBA1B, TUBA4A, TUBB2A, TUBB2B, TUBB3, TUBB4B, TWSG1, TXNIP, TYMS, UBA2, UBA52, UBA6, UBAP1, UBD, UBE2A, UBE2C, UBE2D2, UBE2F, UBE2N, UBE2S, UBE2T, UBE3A, UBL4A, UBL5, UBTF, UBXN1, UFC1, UGP2, UIMC1, UPF3B, UPP1, UQCRB, UQCRH, UROC1, USE1, USF2, USH1C, USO1, USP22, USP25, USP34, USP38, USPL1, UST, UTRN, VAC14, VAMP3, VAMP8, VCAM1, VEZF1, VMA22, VMP1, VPS26B, VPS29, VWA3A, WAC, WAPL, WASF2, WDR1, WDR11, WDR44, WDR45B, WDR47, WDR48, WDR6, WEE1, WFDC1, WIPI1, WNT5A, WRAP73, XAF1, XPNPEP1, XPO7, XRN2, XTBD1, YBX1, YBX3, YIF1A, YIPF3, YPEL1, YPEL2, YTHDF2, YTHDF3, YWHAZ, YY1, ZBED4, ZBED5, ZBTB14, ZBTB38, ZBTB44, ZC3H11A, ZC3H13, ZC3H14, ZCCHC10, ZCCHC3, ZDHHC16, ZDHHC17, ZEB2, ZFHX3, ZFP1, ZFP36L1, ZMIZ1, ZMIZ2, ZMYM4, ZMYM6, ZMYND11, ZNF254, ZNF281, ZNF292, ZNF341, ZNF347, ZNF362, ZNF428, ZNF532, ZNF574, ZNF581, ZNF605, ZNF644, ZNF711, ZNF740, ZNF875, ZNRF1, ZRANB1, ZRANB2, ZWINT
